Paper: PMC10794587
Source: Rummagene, which extracts columns of genes from supplementary tables. Genes are given as human symbols even where the study used another organism, and not in the table's order.

Column: fnins-17-1300705.nxml-Table_2-Human_homolog
Genes (31): ACP2 ADIPOR1 ALYREF ATF7 CADPS2 CALR CAPN5 CTSD CYTH4 FBXO45 FIG4 FRYL GALNT11 GLCE HMCN1 IGF1R KDM1A L3MBTL1 MAP3K12 MYCBP2 PARP1 PARP2 PSD SARM1 SEM1 SENP8 SPOP UBE4B UNC13C USP7 VAPB

Column: fnins-17-1300705.nxml-Table_6-Pathology
Genes (11): ATXN3 BTBD10 CAV1 CHCHD10 DCTN1 ELP3 KCNIP1 KIF5A RAB38 TIA1 TUBA4A
